Paper: PMC9860575
Gene lists read by software from the paper's tables and supplementary files (Rummagene). Names were converted to human gene symbols, whatever the organism studied; row order is not kept.

Column: sensors-23-00560.nxml--Combination
Caption: foods, and foods at room temperature. There were mainly six combinations of food items (**Table 1**)  Dataset: 6 Combinations of Food ItemsC1 (Initial—0s)C1 (Final—150 s)C2C3C4C5C6
Genes (5): C2, C3, C4A, C5, C6
